Source: Rummagene, which extracts columns of genes from supplementary tables. Genes are given as human symbols even where the study used another organism, and not in the table's order.

Genes (6): STXBP2, PMP22, ADGRF5, LDHA, DPH6, IPMK
Column: 41467_2023_43036_MOESM11_ESM.xlsx-Meta_anterior_uveitis_b27_tag_n-Supplementary_Data_8_Rare_gene_burden_masks_significantly_associated_with_B27-negative_AU
Caption: found support for several additional genes when examining only the B*27-neg cohort (Supplementary Data **8**)  Supplementary Data 8

Genes (5): IPMK, IDO2, ADGRF5, ACHE, STXBP2
Column: 41467_2023_43036_MOESM5_ESM.xlsx-Sheet1-Supplementary_Data_2_Annotated_list_of_variants_in_AU_cases_that_are_included_in_the_top_gene_burden_results; 41467_2023_43036_MOESM5_ESM.xlsx-Sheet1-Unnamed_6; 41467_2023_43036_MOESM5_ESM.xlsx-Sheet2-Supplementary_Table_S9_Annotated_list_of_variants_that_are_included_in_the_top_gene_burden_results; 41467_2023_43036_MOESM5_ESM.xlsx-Sheet2-Unnamed_5; 41467_2023_Article_43036.nxml--Gene
Caption: Five genes reached the study-wide significance threshold (p = **2**)  Supplementary Data 2

Paper: PMC10638276
